Paper: PMC11607449
Gene lists read by software from the paper's tables and supplementary files (Rummagene). Names were converted to human gene symbols, whatever the organism studied; row order is not kept.

Column: 41467_2024_54741_MOESM3_ESM.xlsx-ST5_coloc_results-Unnamed_1
Genes (47): ABCF1, ATAT1, C6orf136, C6orf15, CCHCR1, CDSN, DDR1, DDX39B, DHX16, FLOT1, GNL1, GTF2H4, HLA-A, HLA-B, HLA-C, HLA-E, IER3, MCCD1, MDC1, MICA, MICB, MRPS18B, MUC21, MUC22, MUCL3, NRM, POLR1H, POU5F1, PPP1R10, PPP1R11, PPP1R18, PRR3, PSORS1C1, PSORS1C2, RNF39, RPP21, SFTA2, TCF19, TRIM10, TRIM15, TRIM26, TRIM31, TRIM39, TRIM39-RPP21, TRIM40, TUBB, VARS2

Column: 41467_2024_54741_MOESM3_ESM.xlsx-ST6_20_infection_genes-Supplementary_Data_6_Top_20_Mtb_infection_induced_genes_taken_from_Babunovic_et_al_2022_PMID_35038923
Genes (20): APOBEC3A, CCL15, CCL4, CCL4L2, CCL8, CD38, CXCL10, CXCL11, ETV7, IDO1, IFI44L, IFITM1, ISG20, MX1, PDGFRL, PTGIR, RSAD2, SGPP2, TNFAIP6, TNIP3

Column: 41467_2024_54741_MOESM3_ESM.xlsx-ST7_DEGs-Unnamed_1
Genes (819): ABCB6, ABCG1, ABI3, ABRACL, ACO1, ACOT4, ACSM5, ACVRL1, ADAMTSL4, ADAP2, ADAR, ADCY3, ADCY7, ADGRE1, ADGRE2, ADK, ADM, AFDN, AGAP9, AGRN, AIM2, AK8, AKAP7, AKR1C3, ALDH4A1, ALOX5AP, AMD1, AMZ1, ANGPTL6, ANKFY1, ANKRD12, ANKRD29, ANO5, ANPEP, AOC1, AP1S2, APOBEC3A, APOBEC3B, APOBEC3F, APOBEC3G, APOC1, APOC2, APOL1, APOL3, APOL6, AREG, ARHGAP24, ARHGAP27, ARMC9, ASCL2, ASNS, ATF5, ATP10A, ATP8A1, ATP9A, AVPI1, AXL, AZU1, B3GNT7, B9D1, BAALC, BACE2, BAMBI, BATF2, BATF3, BAZ1A, BCOR, BEX3, BHLHE41, BIRC3, BLNK, BLTP1, BLVRA, BLZF1, BMP6, BMPR2, BSCL2, BST2, BTN2A1, C11orf96, C1GALT1, C1QA, C1QB, C1R, C1RL, C1S, C1orf21, C3AR1, CA2, CALHM6, CAMK2B, CAPN3, CARD16, CASP1, CASP10, CASP8, CBFA2T3, CBR1, CBX6, CCDC200, CCL13, CCL15, CCL18, CCL2, CCL20, CCL22, CCL23, CCL24, CCL3, CCL4, CCL5, CCL7, CCL8, CCND1, CCNE2, CCR1, CCR5, CCZ1, CD14, CD163, CD180, CD209, CD274, CD2AP, CD300LF, CD38, CD40, CD47, CD72, CD79A, CD80, CD9, CDA, CDC42EP1, CDCP1, CDH23, CDK1, CENPN, CEP112, CEP70, CERK, CERS6, CFB, CFP, CGAS, CHAC1, CHI3L2, CHLSN, CHST2, CIMAP1B, CISH, CKAP4, CKB, CLCN4, CLDN23, CLEC12A, CLEC1A, CLEC2D, CLEC4A, CLEC4E, CLEC5A, CLEC6A, CLEC7A, CLSTN1, CMBL, CMIP, CMKLR1, CMPK2, CMTM8, CMTR1, CNKSR3, CNP, COLEC12, CORO1A, COXFA4L3, CPM, CRIM1, CSF1R, CSF2RB, CST7, CSTA, CTH, CTSV, CXCL1, CXCL10, CXCL11, CXCL5, CXCL9, CXCR5, CYB5A, CYBC1, CYGB, CYLD, CYSLTR1, CYTL1, DAPP1, DCK, DDIT4, DDX60, DDX60L, DEF6, DEK, DHX58, DIP2B, DISC1, DIXDC1, DNAAF1, DNAJC5B, DOCK10, DOCK8, DOK2, DPEP2, DSP, DTNA, DTX3L, DUSP6, DYNLT1, DYNLT2B, DYSF, EBI3, ECHDC2, EHBP1L1, EHD4, EIF2AK2, ELK3, ELL2, EMC3, ENPP2, ENPP4, ENTPD5, EPHB2, EPN2, EPSTI1, ETNK2, ETV5, ETV7, EXOSC9, EXT1, FAM111A, FAM228B, FAM8A1, FBXO32, FBXO6, FCAR, FCGR3A, FCRL6, FCRLB, FEM1C, FFAR2, FGD2, FGL2, FMN1, FMR1, FN1, FOLR2, FOLR3, FPR3, FXYD2, FXYD5, G0S2, GALM, GALNS, GALNT18, GALNT4, GAS6, GATM, GBP1, GBP2, GBP3, GBP4, GBP5, GCH1, GCHFR, GCLC, GCNT1, GEM, GFRA2, GIMAP1-GIMAP5, GIMAP2, GIMAP4, GIMAP5, GIMAP6, GIMAP7, GIMAP8, GJA5, GLB1L, GMPR, GOLGA8A, GOLM1, GPAT3, GPER1, GPR141, GPR155, GPR84, GRIN3A, GSDMD, GSTM3, GTF2B, GTF2H2, GTPBP1, HACD4, HAPLN3, HCAR2, HCAR3, HCST, HDX, HELZ2, HERC5, HERC6, HES2, HES4, HESX1, HILPDA, HIP1, HLA-DQB1, HLA-DQB2, HMMR, HPGD, HPS5, HPSE, HR, HRK, HS3ST2, HS3ST3B1, HSD11B1, HSH2D, HYAL3, IAH1, ICAM1, ICAM4, ID2, ID3, IDO1, IFI16, IFI27, IFI35, IFI44, IFI44L, IFI6, IFIH1, IFIT1, IFIT2, IFIT3, IFIT5, IFITM1, IFITM2, IFITM3, IFNAR2, IGF2BP3, IGFBP4, IKBKE, IL10RA, IL15, IL15RA, IL18, IL1B, IL1R2, IL1RN, IL3RA, IL4I1, IL6, IL7R, IMPA2, INHBA, INPP5D, INTS6L, IRAK3, IRF1, IRF7, IRF9, ISG15, ISG20, ISYNA1, ITGA4, ITGB1BP1, ITGB8, ITPR2, ITPRIPL2, JADE2, JAK2, JAK3, JAKMIP2, JAML, JUP, KALRN, KAT2B, KCTD12, KIAA0040, KIAA1671, KITLG, KLF5, KRT79, KSR1, L1CAM, LAIR1, LAMB1, LAMB2, LAMP1, LAMP3, LAP3, LGALS2, LGALS3BP, LGALS9, LGALSL, LIAT1, LILRA4, LILRA5, LILRB1, LILRB2, LILRB3, LILRB5, LIMK2, LMNB1, LMO2, LOC102724023, LPAR1, LRRC25, LRRC8C, LRRK2, LY6E, LYN, LYSMD2, MACF1, MAD2L2, MAFB, MAML2, MARCHF1, MARCKS, MARCKSL1, MASTL, MCL1, MCOLN2, MCUB, ME1, MEP1A, MGAT4A, MIURF, MLKL, MMP1, MMP12, MMP17, MNDA, MOB3B, MOV10, MPC2, MPEG1, MPST, MPZL3, MRC1, MRNIP, MRPL23, MS4A4A, MS4A7, MSR1, MT1E, MT1F, MT1G, MT1H, MT1M, MT1X, MT2A, MUC20, MVB12B, MX1, MX2, MXI1, MXRA7, MYC, MYD88, MYO10, MYO1G, N4BP1, NADK, NAGK, NAIP, NAMPT, NATD1, NBN, NBPF3, NCF1, NCOA7, NDRG2, NEDD4L, NEURL3, NEXN, NFE2L3, NHLRC3, NLRC5, NLRP2, NLRP3, NME4, NMI, NOD2, NPIPA2, NPIPA5, NPIPB13, NRIP1, NT5C2, NT5C3A, NUB1, NUP50, NUPR1, OAS1, OAS2, OAS3, OASL, OGFR, OGFRL1, OLFM2, OLFML2B, OLIG1, OLR1, ORM1, P2RY6, PABPC4, PALM2AKAP2, PANX1, PARP10, PARP11, PARP12, PARP14, PARP9, PCLAF, PDCD1LG2, PDE4B, PDE6G, PDGFRL, PDPN, PGBD5, PHACTR4, PHF11, PHLPP1, PHPT1, PI4K2B, PIK3CD, PIK3R1, PIK3R6, PINK1, PLA2G4C, PLAAT4, PLAU, PLD4, PLEKHA7, PLIN2, PLK1, PLS3, PLSCR1, PML, PMP22, PNPLA4, PNPT1, POFUT3, POLD4, POMZP3, POR, PPM1K, PPM1N, PRH1, PRKX, PROC, PROCR, PRUNE2, PSAT1, PSMB8, PSMB9, PSTPIP2, PTAFR, PTGER2, PTGFRN, PTGIR, PTGR2, PTGS1, QPRT, RAB24, RAB38, RAB39A, RAC3, RAD9A, RAP1GAP, RASGEF1A, RASSF8, RBCK1, RBM38, RBM43, RBMS2, RBP1, RBP7, RBPJ, RCSD1, REC8, RERE, RESF1, RET, RETREG1, RFLNB, RGL1, RGS1, RHOF, RHOU, RICTOR, RIGI, RIN2, RIPK2, RNASE2, RND3, RNF138, RNF144B, RNF19A, RNF19B, RNF213, RPL36A, RPS4X, RSAD2, RTCB, RTP4, RUBCN, RUMY1, RUMY2, SAMD9, SAMD9L, SAMSN1, SASH1, SASH3, SCARF1, SCG5, SCIMP, SCIN, SCO2, SCRN1, SDS, SECTM1, SELL, SEMA3A, SEMA4D, SEPTIN4, SERPINB6, SERPINB9, SERPINE2, SERPING1, SFMBT2, SGCB, SGMS2, SGPP2, SGTB, SHF, SHFL, SHOX2, SIGLEC1, SIGLEC14, SIPA1L1, SLA, SLAMF1, SLAMF6, SLC16A1, SLC16A5, SLC18B1, SLC1A5, SLC25A28, SLC25A29, SLC25A40, SLC27A1, SLC2A5, SLC30A1, SLC38A5, SLC39A8, SLC5A3, SLC66A3, SLC7A11, SLC7A7, SLC8A1, SLCO4A1, SLFN11, SLFN12, SLFN5, SLIT3, SNX20, SNX7, SOCS1, SP100, SP110, SP140, SP140L, SPARC, SPON2, SPP1, SPRED1, SPTLC2, SRGAP2, SRGAP2B, SRGAP2C, SSB, SSC4D, SSR4, SSTR2, ST8SIA4, STAC, STAP1, STAT1, STAT2, STIMATE, STING1, STK17B, STK32C, STOM, STOX2, SULT1A2, SWT1, SYNJ2, SYT1, TAGAP, TAP1, TAP2, TASL, TCF4, TCF7L2, TDRD7, TDRD9, TEC, TENT5A, TFEC, TGFA, TGFBI, THEMIS2, TICAM2, TIMM10, TJP1, TLR2, TLR3, TM4SF1, TMEM106A, TMEM119, TMEM150B, TMEM158, TMEM163, TMEM229B, TMEM268, TMEM273, TMEM37, TMEM45A, TMEM91, TMT1B, TNFAIP6, TNFRSF10D, TNFRSF11A, TNFRSF4, TNFSF10, TNFSF12-TNFSF13, TNFSF13, TNFSF13B, TNFSF14, TNFSF15, TNIP3, TNS2, TOR1B, TRAF4, TRAFD1, TRANK1, TRAPPC2L, TRAPPC6A, TREM1, TREM2, TRIB3, TRIM14, TRIM2, TRIM21, TRIM22, TRIM25, TRIM26, TRIM34, TRIM38, TRIM5, TRIM56, TRIM69, TRPA1, TSLIG1, TTC12, TTC39B, TUBB4A, TVP23C-CDRT4, TXNRD1, TYMP, TYMS, UBA7, UBE2D1, UBE2L6, UCHL1, UNC93B1, USP18, UTS2, VAMP5, VARS2, VAV3, VDR, VNN1, WASL, XAF1, XRN1, XRRA1, XYLT1, YEATS2, ZBED1, ZBP1, ZBTB7C, ZC3H12A, ZC3HAV1, ZFYVE16, ZNF107, ZNF124, ZNF277, ZNF331, ZNF467, ZNF618, ZNF710, ZNF718, ZNF841, ZNFX1, ZNG1C, ZNRF2, ZP3

Column: 41467_2024_54741_MOESM3_ESM.xlsx-ST8_TypeI_IFN_genes-Supplementary_Data_8_A_list_of_Type_I_IFN_genes_used_in_Figure_3e
Genes (10): IFIT1, IRF1, IRF7, ISG15, MX1, MX2, PSMB8, SOCS1, STAT1, USP18

Column: 41467_2024_54741_MOESM3_ESM.xlsx-ST13_Nanostring_target_sequence-Supplementary_Data_13_Target_sequences_used_in_the_Nanostring_assay_and_analysis
Genes (794): A2M, ABCF1, ACAA2, ACACB, ACAD10, ACAT1, ACAT2, ACLY, ACOD1, ACOT1, ACOT11, ACOT12, ACOX1, ACSF3, ADA, ADAM19, ADAM8, ADAMTS2, ADAMTS3, ADGRE1, ADGRE5, ADK, ADORA2A, ADORA3, AFMID, AIF1, AK3, AKAP13, AKT1S1, ALCAM, ALDH2, ALOX5, ALOX5AP, AMDHD1, AMPD2, AMPD3, ANOS1, ANXA1, ANXA4, AOAH, AOC3, APAF1, APOC2, APOE, AREG, ARF6, ARG1, ARHGEF28, ARHGEF6, ARMC1, ASNS, ATF3, ATOX1, ATXN7, B4GALT4, BAD, BATF, BATF3, BAX, BCL10, BCL2, BCL2A1, BCL2L1, BCL6, BID, BIRC2, BIRC3, BMP6, BMP8A, BRCA1, BRCA2, BRIP1, BTG2, BTK, BUB1B, C1QA, C1QB, C1QC, C3, C3AR1, C4A, C5AR1, CA12, CAB39, CALR, CAMP, CARD11, CASP1, CASP10, CASP5, CASP7, CAT, CBR1, CCL1, CCL13, CCL17, CCL18, CCL19, CCL2, CCL20, CCL21, CCL22, CCL23, CCL24, CCL25, CCL3, CCL3L1, CCL4, CCL5, CCL7, CCL8, CCNA1, CCNB2, CCND1, CCR1, CCR2, CCR3, CCR4, CCR5, CCR7, CCR8, CCR9, CCRL2, CD14, CD151, CD163, CD180, CD1A, CD1B, CD1C, CD209, CD244, CD247, CD27, CD274, CD276, CD28, CD36, CD38, CD3D, CD3E, CD3G, CD4, CD40, CD40LG, CD44, CD47, CD6, CD68, CD69, CD70, CD74, CD80, CD83, CD84, CD86, CD8A, CD99, CDA, CDH4, CDKN1A, CEACAM3, CEACAM8, CEBPA, CEBPB, CEBPD, CEBPG, CLEC5A, CLEC7A, CLIC4, CMKLR1, CNN2, COASY, COG7, COL10A1, COL6A1, COX14, COXFA4, CRABP2, CREM, CRIP1, CSF1, CSF1R, CSF2, CSF2RA, CSF3, CSF3R, CSTB, CTLA4, CTNNB1, CTPS1, CTSA, CTSD, CTSL, CTSS, CTSW, CTTNBP2, CXCL1, CXCL10, CXCL11, CXCL13, CXCL16, CXCL2, CXCL3, CXCL5, CXCL6, CXCL8, CXCL9, CXCR4, CXCR5, CXCR6, CYBB, CYP1B1, CYSLTR1, CYTIP, DAGLB, DAXX, DCK, DGLUCY, DHRS3, DNAJB6, DPP4, DUSP1, DUSP2, DUSP6, EDN1, EFNA4, EGR2, EGR3, EHHADH, EIF4EBP2, ELL2, ELOVL6, EMP1, ENC1, ENPP2, EPHB6, ERCC1, ETS1, F11R, FABP4, FABP5, FAF1, FAH, FANCA, FANCD2, FAS, FASLG, FASN, FBP1, FCAR, FCER2, FCGR1A, FCGR2A, FCGR2B, FCGR3A, FCN1, FDX1, FEM1C, FGF10, FGF2, FGFR1, FLNB, FLRT2, FLT1, FN1, FNIP2, FOLR3, FOSB, FOSL1, FPR1, FPR2, FPR3, FSCN1, FURIN, FUT4, FYN, GADD45B, GATA3, GATM, GCDH, GCH1, GCLC, GEM, GK5, GLG1, GLS, GLUL, GLYCTK, GMPR, GNAI3, GNG12, GNLY, GOLIM4, GPR183, GPR65, GPX1, GPX4, GRAP2, GRN, GSN, GTF2H2, GUSB, GZMA, GZMB, H1-2, H2AC18, H6PD, HAAO, HACD2, HADH, HAVCR1, HAVCR2, HBEGF, HDAC5, HDAC6, HES1, HES4, HEXA, HEXB, HGF, HIF1A, HIP1R, HIVEP1, HK2, HK3, HLA-A, HLA-C, HLA-DMA, HLA-DMB, HLA-DOB, HLA-DPA1, HLA-DPB1, HLA-DQA1, HLA-DQB1, HLA-DRA, HLA-DRB1, HLA-DRB3, HLA-E, HMGB1, HMOX1, HOXD4, HPGDS, HRAS, HSD11B1, HSD17B8, HSPA2, HSPG2, ICAM1, ICOS, ICOSLG, ID1, ID2, IDH1, IDH2, IDNK, IDO1, IER3, IFIT1, IFNAR1, IFNAR2, IFNB1, IFNG, IFNGR1, IKBKE, IKZF1, IL10, IL10RA, IL12B, IL15, IL15RA, IL17RA, IL18, IL1A, IL1B, IL1R1, IL1R2, IL1RAP, IL1RN, IL2, IL21R, IL23A, IL25, IL27, IL27RA, IL2RA, IL3, IL33, IL3RA, IL4I1, IL4R, IL6, IL6R, IL7, IMPDH1, INSIG1, INSR, IRF1, IRF2, IRF3, IRF4, IRF5, IRF7, IRF8, ISG15, ITGA1, ITGA4, ITGA5, ITGAL, ITGAM, ITGAX, ITGB1, ITGB2, ITGB5, ITGB7, ITK, JAG1, JAK2, JAK3, JAML, JUN, KCNAB1, KITLG, KLF10, KLF4, KLRB1, KLRD1, KLRK1, KMO, KYNU, L2HGDH, LAG3, LAMB1, LAMB2, LAMB3, LAMC1, LAMP3, LAPTM5, LAT, LAT2, LCK, LDHB, LDLR, LEPR, LGALS3, LIF, LIPA, LPL, LRP5, LST1, LTA, LTA4H, LTB, LTB4R, LTB4R2, LTC4S, LY86, MAFB, MAFF, MALT1, MAN2B1, MAP2K1, MAP2K3, MAP2K4, MAP3K12, MAP3K14, MAP3K4, MAPK13, MAPK14, MARCKSL1, MARCO, MCAT, MCM5, ME2, MERTK, MET, MGST3, MIF, MMP1, MMP10, MMP12, MMP19, MMP8, MMP9, MOB3C, MPC2, MPEG1, MRC1, MRC2, MRPS5, MS4A1, MS4A4A, MSC, MSH2, MSRB2, MTF1, MX1, MX2, MYC, MYCL, MYD88, MYH4, NAALAD2, NADK, NAGLU, NAMPT, NCAPH, NCF2, NCOR1, NDUFA7, NDUFB8, NECTIN1, NECTIN2, NEU1, NFATC1, NFATC2, NFIL3, NFKB1, NFKB2, NFKBIA, NFKBIE, NFKBIZ, NFS1, NKG7, NLRP3, NMB, NME2, NOD1, NOD2, NOX1, NOX3, NQO1, NR1H3, NR2F6, NR4A1, NR4A2, NRAS, NRF1, NRIP3, OAT, OLR1, OSCAR, OSM, P2RX1, PBX3, PCK2, PDCD1LG2, PDE4A, PDGFB, PDK1, PDK2, PDK3, PDK4, PEBP1, PELI1, PEMT, PF4, PFDN6, PFKM, PGGT1B, PHGDH, PHLDA2, PIK3CD, PIK3CG, PIK3R2, PIM2, PKLR, PLA2G15, PLAU, PLAUR, PLCG1, PNP, POLE, POLR1F, POLR2A, PPARG, PRDX1, PRDX3, PRF1, PRG2, PRIM1, PRIM2, PRKAA1, PRKAG2, PRKCA, PRKCI, PROK2, PROS1, PRRX1, PSAT1, PSMA3, PSMB10, PSMB8, PSMB9, PSMC1, PSMD13, PSME2, PTAFR, PTGER2, PTGER4, PTGES, PTGS1, PTGS2, PTK2, PTPRC, PTX3, PYCARD, RAB20, RAB3D, RAD51, RAD51AP1, RAF1, RASAL1, RBKS, RBP1, RBP4, RELA, RGL1, RGS1, RGS16, RHOC, RHOG, RICTOR, RIMKLB, RIN2, RIPK2, RNASE2, RND3, ROS1, RPS6KA1, RUNX2, S100A10, S100A11, S100A12, S100A4, S100A8, S100A9, SAP130, SCD, SCIN, SDHA, SDS, SDSL, SELENOK, SELL, SELPLG, SEMA4A, SEMA4B, SERINC2, SERINC5, SERPINB2, SERPINB6, SERPINB7, SERPINB9, SERPINE1, SGPP1, SH2D1A, SHMT1, SHMT2, SIGLEC1, SIGLEC5, SIRPA, SKI, SKIL, SLC16A1, SLC16A6, SLC16A7, SLC1A5, SLC27A1, SLC2A14, SLC2A6, SLC2A8, SLC3A2, SLC6A12, SLC7A11, SLC7A5, SMAD1, SMAD2, SMAD3, SMAD7, SOCS1, SOCS2, SOCS3, SOD2, SOS2, SP4, SPHK1, SPRY2, SPTBN1, SQSTM1, SREBF1, SREBF2, STAB1, STAT1, STAT3, STAT4, STAT5A, STAT5B, STAT6, STING1, STK17A, SYK, TAP1, TAP2, TAPBP, TBK1, TBX21, TBXAS1, TECR, TELO2, TEP1, TERF2IP, TET2, TFCP2, TFRC, TGFA, TGFB1, TGM2, THBD, THBS1, TIGIT, TIMD4, TIMP3, TK1, TK2, TKT, TLK2, TLR1, TLR10, TLR2, TLR4, TLR5, TLR6, TLR7, TLR8, TLR9, TM7SF3, TNF, TNFAIP3, TNFAIP6, TNFAIP8, TNFRSF12A, TNFRSF14, TNFRSF1A, TNFRSF1B, TNFRSF4, TNFRSF8, TNFRSF9, TNFSF10, TNFSF9, TPSAB1, TRAF1, TRAF2, TRAF6, TRAFD1, TRAT1, TREM1, TREM2, TREX1, TUBA1A, TUBA4A, TXN, TXNDC16, TYMP, TYROBP, UBE2C, UCK2, UMPS, UPP1, USP18, VAMP2, VASP, VAV1, VAV2, VEGFA, VRK2, VSIR, VWA5A, WAS, XCR1, YES1, ZAP70, ZFP92, ZMPSTE24, ZNF100, ZNF148, ZNF253, ZNF254, ZNF43, ZNF675, ZNF77, ZNF85, ZNF91, ZNRF2

Column: 41467_2024_54741_MOESM5_ESM.xlsx-Fig3-Unnamed_1
Genes (73): ACOT11, ALCAM, CASP1, CBR1, CCL1, CCL18, CCL20, CCL24, CCL7, CCL8, CCNA1, CD38, CLEC5A, CXCL10, CXCL11, CXCL5, FASN, FCAR, GCH1, GMPR, HBEGF, HES4, HSD11B1, ICOSLG, IDO1, IER3, IFIT1, IL10, IL15RA, IL1A, IL1B, IL3RA, IRF7, ISG15, LAMB3, MMP12, MRC1, MX1, MX2, MYC, OLR1, PLAU, PSMB9, PSMD1, PTGES, RPS13, RPS15, RPS16, RPS17, RPS18, RPS19, RPS20, RPS21, RPS23, RPS24, RPS25, RPS26, RPS27, RPS28, RPS29, RPS5, SCIN, SDS, SERINC5, SIGLEC1, SLC7A11, SOCS3, SOS2, STAT1, TAP1, TGFA, TNFSF10, USP18

Column: 41467_2024_54741_MOESM5_ESM.xlsx-Fig3-Unnamed_5
Genes (751): A2M, ABCF1, ACAA2, ACAD10, ACAT1, ACAT2, ACLY, ACOD1, ACOT1, ACOT11, ACOT12, ACOX1, ADA, ADAM19, ADAM8, ADAMTS2, ADAMTS3, ADGRE1, ADGRE5, ADK, ADORA2A, ADORA3, AFMID, AIF1, AK3, AKAP13, AKT1S1, ALCAM, ALDH2, ALOX5, ALOX5AP, AMDHD1, AMPD2, AMPD3, ANOS1, ANXA1, ANXA4, AOAH, APAF1, APOC2, APOE, AREG, ARF6, ARHGEF6, ARMC1, ASNS, ATF3, ATOX1, ATXN7, B4GALT4, BAD, BATF, BATF3, BAX, BCL10, BCL2, BCL2A1, BCL2L1, BCL6, BID, BIRC2, BIRC3, BMP6, BRCA1, BRCA2, BRIP1, BTG2, BTK, BUB1B, C1QA, C1QB, C1QC, C3, C3AR1, C5AR1, CA12, CAB39, CALR, CARD11, CASP1, CASP10, CASP5, CASP7, CAT, CBR1, CCL1, CCL13, CCL17, CCL18, CCL19, CCL2, CCL20, CCL22, CCL23, CCL24, CCL3, CCL3L1, CCL4, CCL5, CCL7, CCL8, CCNA1, CCNB2, CCND1, CCR1, CCR4, CCR5, CCR7, CCR8, CCR9, CCRL2, CD14, CD151, CD163, CD180, CD1A, CD1B, CD1C, CD209, CD244, CD274, CD276, CD28, CD36, CD38, CD3E, CD3G, CD4, CD40, CD40LG, CD44, CD47, CD68, CD69, CD70, CD74, CD80, CD83, CD84, CD86, CD8A, CD99, CDA, CDH4, CDKN1A, CEACAM3, CEACAM8, CEBPA, CEBPB, CEBPD, CEBPG, CLEC5A, CLEC7A, CLIC4, CMKLR1, CNN2, COASY, COG7, COL10A1, COL6A1, COX14, COXFA4, CRABP2, CREM, CRIP1, CSF1, CSF1R, CSF2, CSF2RA, CSF3R, CSTB, CTNNB1, CTPS1, CTSA, CTSD, CTSL, CTSS, CTTNBP2, CXCL1, CXCL10, CXCL11, CXCL13, CXCL16, CXCL2, CXCL3, CXCL5, CXCL6, CXCL8, CXCL9, CXCR4, CXCR5, CXCR6, CYBB, CYP1B1, CYSLTR1, CYTIP, DAGLB, DAXX, DCK, DGLUCY, DHRS3, DNAJB6, DPP4, DUSP1, DUSP2, DUSP6, EDN1, EFNA4, EGR2, EGR3, EHHADH, EIF4EBP2, ELL2, ELOVL6, EMP1, ENC1, ENPP2, EPHB6, ERCC1, ETS1, F11R, FABP4, FABP5, FAF1, FAH, FANCA, FANCD2, FAS, FASN, FBP1, FCAR, FCER2, FCGR1A, FCGR2A, FCGR2B, FCGR3A, FCN1, FDX1, FEM1C, FGF10, FGFR1, FLNB, FLRT2, FLT1, FN1, FNIP2, FOLR3, FOSL1, FPR1, FPR2, FPR3, FSCN1, FURIN, FUT4, FYN, GADD45B, GATM, GCDH, GCH1, GCLC, GEM, GK5, GLG1, GLS, GLUL, GLYCTK, GMPR, GNAI3, GNG12, GOLIM4, GPR183, GPR65, GPX1, GPX4, GRAP2, GRN, GSN, GTF2H2, GUSB, GZMA, GZMB, H1-2, H2AC18, H6PD, HAAO, HACD2, HADH, HAVCR2, HBEGF, HDAC5, HDAC6, HES1, HES4, HEXA, HEXB, HGF, HIF1A, HIVEP1, HK2, HK3, HLA-A, HLA-C, HLA-DMA, HLA-DMB, HLA-DOB, HLA-DPA1, HLA-DPB1, HLA-DQA1, HLA-DQB1, HLA-DRA, HLA-DRB1, HLA-DRB3, HLA-E, HMGB1, HMOX1, HOXD4, HPGDS, HRAS, HSD11B1, HSD17B8, HSPG2, ICAM1, ICOS, ICOSLG, ID1, ID2, IDH1, IDH2, IDNK, IDO1, IER3, IFIT1, IFNAR1, IFNAR2, IFNB1, IFNG, IFNGR1, IKBKE, IKZF1, IL10, IL10RA, IL12B, IL15, IL15RA, IL17RA, IL18, IL1A, IL1B, IL1R1, IL1R2, IL1RAP, IL1RN, IL21R, IL23A, IL27, IL27RA, IL2RA, IL33, IL3RA, IL4I1, IL4R, IL6, IL6R, IL7, IMPDH1, INSIG1, INSR, IRF1, IRF2, IRF3, IRF4, IRF5, IRF7, IRF8, ISG15, ITGA1, ITGA4, ITGA5, ITGAL, ITGAM, ITGAX, ITGB1, ITGB2, ITGB5, ITGB7, JAG1, JAK2, JAK3, JAML, JUN, KCNAB1, KITLG, KLF10, KLF4, KLRB1, KLRD1, KLRK1, KMO, KYNU, L2HGDH, LAG3, LAMB1, LAMB2, LAMB3, LAMC1, LAMP3, LAPTM5, LAT, LAT2, LCK, LDHB, LDLR, LEPR, LGALS3, LIF, LIPA, LPL, LST1, LTA, LTA4H, LTB4R, LTB4R2, LTC4S, LY86, MAFB, MAFF, MALT1, MAN2B1, MAP2K1, MAP2K3, MAP2K4, MAP3K12, MAP3K14, MAP3K4, MAPK13, MAPK14, MARCKSL1, MARCO, MCAT, MCM5, ME2, MERTK, MET, MGST3, MIF, MMP1, MMP10, MMP12, MMP19, MMP8, MMP9, MOB3C, MPC2, MPEG1, MRC1, MRC2, MRPS5, MS4A1, MS4A4A, MSC, MSH2, MSRB2, MTF1, MX1, MX2, MYC, MYCL, MYD88, MYH4, NAALAD2, NADK, NAGLU, NAMPT, NCAPH, NCF2, NCOR1, NDUFA7, NDUFB8, NECTIN1, NECTIN2, NEU1, NFATC1, NFATC2, NFIL3, NFKB1, NFKB2, NFKBIA, NFKBIE, NFKBIZ, NFS1, NKG7, NLRP3, NMB, NME2, NOD1, NOD2, NOX1, NQO1, NR1H3, NR2F6, NR4A1, NR4A2, NRAS, NRF1, NRIP3, OAT, OLR1, OSCAR, OSM, P2RX1, PBX3, PCK2, PDCD1LG2, PDE4A, PDGFB, PDK1, PDK2, PDK3, PDK4, PEBP1, PELI1, PEMT, PF4, PFDN6, PFKM, PGGT1B, PHGDH, PHLDA2, PIK3CD, PIK3CG, PIK3R2, PIM2, PLA2G15, PLAU, PLAUR, PLCG1, PNP, POLE, POLR1F, POLR2A, PPARG, PRDX1, PRDX3, PRF1, PRG2, PRIM1, PRIM2, PRKAA1, PRKAG2, PRKCA, PRKCI, PROK2, PROS1, PRRX1, PSAT1, PSMA3, PSMB10, PSMB8, PSMB9, PSMC1, PSMD13, PSME2, PTAFR, PTGER2, PTGER4, PTGES, PTGS1, PTGS2, PTK2, PTPRC, PTX3, PYCARD, RAB20, RAB3D, RAD51, RAD51AP1, RAF1, RASAL1, RBKS, RBP1, RELA, RGL1, RGS1, RGS16, RHOC, RHOG, RICTOR, RIMKLB, RIN2, RIPK2, RNASE2, RND3, ROS1, RPS6KA1, S100A10, S100A11, S100A12, S100A4, S100A8, S100A9, SAP130, SCD, SCIN, SDHA, SDS, SDSL, SELENOK, SELL, SELPLG, SEMA4A, SEMA4B, SERINC2, SERINC5, SERPINB2, SERPINB6, SERPINB9, SERPINE1, SGPP1, SHMT1, SHMT2, SIGLEC1, SIGLEC5, SIRPA, SKI, SKIL, SLC16A1, SLC16A6, SLC16A7, SLC1A5, SLC27A1, SLC2A14, SLC2A6, SLC2A8, SLC3A2, SLC6A12, SLC7A11, SLC7A5, SMAD1, SMAD2, SMAD3, SMAD7, SOCS1, SOCS2, SOCS3, SOD2, SOS2, SP4, SPHK1, SPRY2, SPTBN1, SQSTM1, SREBF1, SREBF2, STAB1, STAT1, STAT3, STAT4, STAT5A, STAT5B, STAT6, STING1, STK17A, SYK, TAP1, TAP2, TAPBP, TBK1, TBX21, TBXAS1, TECR, TELO2, TEP1, TERF2IP, TET2, TFCP2, TFRC, TGFA, TGFB1, TGM2, THBD, THBS1, TIGIT, TIMD4, TIMP3, TK1, TK2, TKT, TLK2, TLR1, TLR10, TLR2, TLR4, TLR5, TLR6, TLR7, TLR8, TM7SF3, TNF, TNFAIP3, TNFAIP6, TNFAIP8, TNFRSF12A, TNFRSF14, TNFRSF1A, TNFRSF1B, TNFRSF9, TNFSF10, TNFSF9, TPSAB1, TRAF1, TRAF2, TRAF6, TRAFD1, TRAT1, TREM1, TREM2, TREX1, TUBA1A, TUBA4A, TXN, TXNDC16, TYMP, TYROBP, UBE2C, UCK2, UMPS, UPP1, USP18, VAMP2, VASP, VAV1, VAV2, VEGFA, VRK2, VSIR, VWA5A, WAS, XCR1, YES1, ZFP92, ZMPSTE24, ZNF100, ZNF148, ZNF253, ZNF254, ZNF43, ZNF675, ZNF77, ZNF85, ZNF91, ZNRF2
